Paper: PMC8187149
Source: Rummagene, which extracts columns of genes from supplementary tables. Genes are given as human symbols even where the study used another organism, and not in the table's order.

Column: 41436_2021_1116_MOESM4_ESM.xlsx-Blad1-Unnamed_2
Caption: depending on the gene panel version used at the time of inclusion (Suppl. Table **S2**)  Supplementary table S2
Genes (109): AASS ABCD1 ABCD4 ABL1 AMH AMHR2 APOA1 APOA2 APOA5 APP ASCL1 ASL ATP1A2 BCHE C6 C7 CCDC78 CCNQ CDH15 CES1 CLEC7A COX7B CTH CYP21A2 DEPDC5 DMPK EFEMP1 EXOC8 FCGR3B FGF5 FUS FUT6 GFM2 GJA8 HBA1 HBA2 HBD HMBS HSD11B1 HSF4 IKZF1 KCNA4 KRT25 LAMA4 LEF1 LIG1 LINGO1 MAD1L1 MAML2 MASP2 MAT1A MCC MED13L MLLT11 MLPH MRTFA MSX1 MYBPC3 MYOC MYOT NR2F2 NR3C1 NR5A1 NRL OGG1 PANX1 PAX3 PAX6 PAX7 PLA2G4A PML PMP22 PPOX PPP1R3A PRKCA PRKCG PRNP PROK2 PROKR2 PRRX1 PTH PTPN12 PTRHD1 RGS9 RGS9BP RHAG RHCE RP1L1 RRAS2 SHOX SLC30A2 SLC36A2 SLC37A4 SLCO1B3 SMO SNRPB SOS1 SRC TAL1 TAL2 TBP TBX21 THPO TPM2 TPRKB TRMT1 TUBB3 UTP4 ZP1

Column: 41436_2021_1116_MOESM4_ESM.xlsx-Blad1-Unnamed_3
Caption: depending on the gene panel version used at the time of inclusion (Suppl. Table **S2**)  Supplementary table S2
Genes (62): ABCD3 ACER3 BLTP1 C1QBP C4A CAVIN1 CBX2 CD247 CNPY3 CNTN1 DSC3 ENO3 EPRS1 EXOSC9 F12 FASTKD2 FDXR FOXI1 FUT8 GGT1 GPAA1 GPI GPNMB HMX1 HOXA2 LBR LTC4S MRPS2 MRPS34 MYMK MYPN NEK8 OGDH ORAI1 P3H2 PATL2 PCK1 PCK2 PCSK1 PMPCB PNLIP PRKN REN RPIA SCAPER SERPINB6 SIX6 SLC10A2 SLC26A1 SLC26A5 SLC37A4 SPINT2 STIM1 TBC1D23 TRH UNG VHL WDPCP WEE2 WHRN WNT3 YY1AP1

Column: 41436_2021_1116_MOESM4_ESM.xlsx-Blad1-Unnamed_7
Caption: depending on the gene panel version used at the time of inclusion (Suppl. Table **S2**)  Supplementary table S2
Genes (252): ACACA ACD ACOX2 ADAM17 ADCY1 ADCY6 AEBP1 AHSG AIMP2 ALG14 ALPK3 ARHGEF18 ARHGEF2 ARL6IP1 ARMC9 ARNT2 ASCC1 ASPNAT ATAD1 ATG5 ATP5F1A ATP5F1E ATP6V1A ATP6V1E1 B3GAT3 B9D1 BBIP1 BCL10 BRCA1 BRCA2 CACNA1D CASP14 CDH11 CDK6 CENPE CEP55 CEP63 CEP78 CERS1 CFAP410 CFAP53 CHRM3 CHST8 CIDEC CLDN10 CLIC5 CNTN2 COA5 COA7 COG2 COL27A1 COLEC10 COPB2 COQ7 COX14 COX8A CPLX1 CRAT CREB3L1 CRYAB CWC27 DDOST DDRGK1 DEAF1 DES DLX5 DMXL2 DNA2 DNAJC3 DNM2 DSE DSTYK DYNLT2B DZIP1L EFL1 ELMOD3 EML1 EPO EPS8 EPS8L2 ERAL1 ERGIC1 ESRP1 EXT2 EXTL3 FAN1 FARSB FGF20 FOXE3 GAB1 GEMIN4 GINS1 GLDN GPR88 GRIN1 GRXCR2 GTPBP2 GUF1 GZF1 HAAO HARS2 HTRA2 IBA57 IFNAR2 IFT27 IFT52 IFT57 IFT74 IL17RA INTU IRF7 ISCA1 JPH1 KIAA0753 KIF14 KRT5 KY KYNU LAT LCK LFNG LGI4 LMNB2 LRP1 LYRM4 MAD2L2 MAGI2 MAP3K20 MAPKBP1 MAT1A MCM5 MIPEP MITF MLPH MMP14 MPZ MRPL44 MRPS7 MSH3 MSTO1 MTHFD1 NADK2 NAXE NCAPD2 NCAPD3 NCAPH NDUFA10 NDUFB8 NDUFB9 NEK2 NLRP1 NSMCE2 NSMCE3 NUP205 NUS1 OPA1 PAX3 PCDH12 PCNA PDE6D PIBF1 PIGH PIGP PKD1L1 PLAA PLD1 PLPBP PNPLA8 POGLUT1 POLR1D POP1 POPDC1 PPA2 PRDM8 PRDX1 PREPL PRUNE1 PSMB4 PSMB9 PYROXD1 RBP3 RDH11 REEP2 REEP6 RELB REPS1 RFWD3 RIPOR2 RIPPLY2 ROR1 RSPO2 SALL2 SASS6 SDHD SDR9C7 SEMA4A SERPINB8 SERPINH1 SGPL1 SIGMAR1 SLC18A2 SLC18A3 SLC30A9 SLC35A3 SLC45A1 SLC5A7 SLC6A9 SLC9A1 SMARCD2 SP7 SPTBN4 SQSTM1 STN1 SULT2B1 TBX6 TECRL TFAM TFG TIMM50 TIMMDC1 TMEM107 TMEM260 TMTC3 TNFRSF4 TOR1AIP1 TPRKB TRAK1 TRAPPC12 TRAPPC6B TRIM36 TRIT1 TXN2 UCHL1 UFC1 UFM1 UQCC2 UQCC3 USP18 VAX1 VPS33A VWF WARS2 WASHC5 WBP2 WDR19 WDR45B WIPF1 XRCC1 XRCC2 ZBTB42 ZNF335 ZNHIT3

Column: 41436_2021_1116_MOESM4_ESM.xlsx-Blad1-Unnamed_9
Caption: depending on the gene panel version used at the time of inclusion (Suppl. Table **S2**)  Supplementary table S2
Genes (15): ACTL6B ALKBH8 ANAPC1 CACNA1B CSF1R DHPS DYNC1I2 GAS2L2 NCAPG2 NFASC NUP214 PAX7 PIGB RINT1 TONSL
